Paper: PMC3108105
Gene lists read by software from the paper's tables and supplementary files (Rummagene). Names were converted to human gene symbols, whatever the organism studied; row order is not kept.

Column: IJN2011-527137.nxml--Locus
Caption: phenotype, NPHP is genetically heterogenous. To date mutations have been identified in 13 genes (**Table 1**)  Mutated genes in nephronophthisis and associated extrarenal manifestationsNPHP1INVNPHP3NPHP4IQCB1CEP290GLIS2RPGRIP1LNEK8SDCCAG8TMEM67XPNPEP3TTC21B
Genes (12): NPHP4, CEP290, TMEM67, INVS, SDCCAG8, NEK8, NPHP1, RPGRIP1L, XPNPEP3, GLIS2, NPHP3, IQCB1

Column: IJN2011-527137.nxml--Gene
Genes (12): NPHP3, NPHP1, NEK8, NPHP4, CEP290, TMEM67, SDCCAG8, GLIS2, TTC21B, IQCB1, RPGRIP1L, XPNPEP3
